Gene lists read by software from the paper's tables and supplementary files (Rummagene). Names were converted to human gene symbols, whatever the organism studied; row order is not kept.

Genes (2181): PRPF38A, PHYHIPL, LIMS2, RFTN2, PPIG, SLC1A2, BBX, PREX2, PRDM1, MPPE1, PPP1R7, KCTD11, C1RL, SORBS1, YPEL4, PRMT2, MICOS10, TMEM240, RIMKLB, GSTO2, STK32A, PDSS2, ATG5, CSKMT, OVOL2, DCAF11, KIAA1671, KAZN, MYL6, NRG2, ZWINT, PPP3CB, GBA1, UBA7, CSNK1D, VAV3, SH3BGR, EMC10, TMEM63A, IFIT3, BORCS5, MZT2B, CLDN7, IER2, TMOD1, ZC4H2, RNF170, DIP2C, ZNF589, CRK, ZBTB16, LRP11, MESD, THNSL2, BAZ2B, FASTK, SLCO5A1, HMGB3, RAD51, MPPED2, RBM45, CBLB, UBA3, CRYL1, ATF5, TALDO1, SLC39A7, GANAB, SMAD6, FMNL3, ARHGAP22, LSM1, NFATC2IP, PTP4A2, HSPB6, ESYT2, TRMT44, TPST1, RAB43, ATOSB, RNF138, APOBEC3G, ANG, CAB39L, CAPRIN1, FCGR2A, SAV1, TRAPPC5, ATP2B1, TNS1, METTL2B, CDIP1, DCAKD, NRXN2, GNS, PAEP, NRBP2, METTL3, MORF4L2, DPP6, NSG1, HDAC7, COA1, NGRN, PTPRB, NAE1, RGS20, MAP6, TMEM44, NIPBL, ANAPC2, PANK2, TRIO, FAM13A, SRGAP3, HNF1B, SELENOI, SLC25A23, TMEM26, IDH1, ECHDC2, OBSL1, TSPAN14, ZBTB44, GDE1, TTC7A, ANKRD12, RALGDS, PMPCB, ZNF782, PPP1R18, BRWD1, WDFY3, RAD9A, ANTXR1, MAP7, CYB561, PGPEP1, VCAN, STK11IP, C6orf132, NDRG4, ARHGAP12, AMT, FDPS, APOL1, NOTCH2NLC, SCARA5, PCDH1, FXN, SEPTIN5, RNF130, RAPGEF4, WNT2, GSTM4, SLC2A11, NIPAL3, IFT140, GABRP, TGFB1, MID1IP1, SULF1, FAM111A, SURF4, TAF1D, MAP3K7, PAIP1, PLD3, CLIP1, MYBBP1A, IQCK, KIF13B, RAB36, MBOAT7, PHF19, FBXO9, SLC9A4, TMEM11, TMTC1, RAB24, DYNC1I2, DNHD1, SLC50A1, NHLRC3, EVI5L, ABCC3, DOCK2, PCGF1, ABCA2, MAN1C1, SACS, NR2F2, COPS8, NCEH1, CDKL5, CHST12, EMD, PTPRC, MSH3, C19orf25, TAOK3, ADAMTS6, ENTPD6, ICA1, CMTM7, FHOD3, MCRIP1, PUM2, DNAJC5, UBE2G2, BBC3, NHS, CALD1, SDF2, SIX5, SLC25A10, FLT1, SLC12A6, ANK3, TOR1B, SLC34A2, MON1B, DCPS, FOXA2, TRIM26, BTC, PHKG2, RAP1GAP, IRAG2, ZNF273, SLC52A3, RXYLT1, ATP5F1C, DDA1, ABCA6, TMEM106C, SLC12A8, MAD2L1, ULK4, TASOR, PLA2R1, RAD54L2, INPP4B, TWIST1, PCBD1, JKAMP, KIF3A, FKBP7, LPCAT2, TCAF1, ABI1, NTAN1, DENND2B, SPART, GSN, BICD2, MYO1B, PATZ1, DHFR, SLA2, PLEKHG4B, ZNF467, DNAH5, CPLX1, RAB11FIP4, ATG9A, MICA, CLSTN3, TMEM154, E2F3, TMEM179B, SMARCD2, UAP1, KDM3A, SLC43A1, MCU, PMP22, SCLY, DNER, WDR37, CDCA7, PAMR1, KHNYN, KYNU, NRIP1, UHRF2, CD226, CPNE2, ZNF852, DIAPH1, VWA8, DNAJB2, CSF2RA, FAM13C, SNX27, WDSUB1, KAT8, FNDC3A, LY75, EDNRA, GAPVD1, LMCD1, MTRF1L, SHANK2, SLC25A25, EOLA2, ZNF608, PHGDH, PTPA, ZFTRAF1, RNF10, NPM3, FGF2, DNM2, KDM3B, PWWP3B, ZZZ3, KAZALD1, ANKRD17, TNFRSF19, YJU2B, BCCIP, LACTB, ZNF550, OGDH, SLC7A4, RORB, DSTYK, PRKAR1A, SLC35C1, LCA5, ZNF135, USP32, HVCN1, GIGYF1, AKAP17A, ARMC3, GMFB, OLFML3, AFF3, RCBTB2, CARD9, TFPT, PDLIM7, TMPO, DMAP1, ZNF264, TMBIM1, SMG6, TMEM248, SUGP2, CD247, PRC1, ELOVL7, AIFM1, TEAD4, IPO11, FRMD4B, ABCC9, FGFR2, STON1, YBX3, EIF5A, ZNF28, LIF, DDX55, SMARCD3, C19orf33, VLDLR, ECPAS, TARBP2, TCF12, GPS1, EFEMP2, GOPC, LDLRAD3, DAB2IP, DNAJC16, B3GNT5, TPD52, GORASP2, MPC1, UPP1, KIF27, TTC17, MTMR3, BRD4, SERPING1, HOXD11, RRP15, DCN, STIL, PPM1B, METRN, SCUBE2, USP49, NLGN3, ARSA, CCNT2, ZC3H12A, SLC3A1, CLSTN1, ARHGEF26, CACNA2D2, ICAM2, DAB2, TMEM45B, C4orf46, PRXL2C, EPB41, ZNF155, ADIRF, NCOR2, FGD6, GSAP, VGLL4, WDR13, TRIP10, CHTOP, DNAAF2, LYZ, DERL2, KLHL5, COX15, SRD5A1, ZDHHC1, ADAT2, ZNF668, GUCY1A1, CCDC85C, PDZRN3, PLCH2, C1S, MAPK13, CDK5RAP1, NLGN4X, TNS3, CPLANE1, MDH1B, C1GALT1, LSM14B, FLRT1, RNH1, IFITM2, LANCL2, RMND5A, STN1, SEPTIN11, SCARB1, SPACA9, MKI67, KIF16B, ZNF639, ACD, RHOT1, ADAP1, SAMD8, TMEM254, STAU1, MARK1, CSNK1E, P4HB, HOXB6, ATP8B3, EVA1C, CPEB4, ANKRD9, UGP2, MAP2K4, SFMBT2, ZNF197, SLC41A2, ZNF140, YIPF2, NCOA7, NDRG2, RIMS2, PAK3, RNF213, SCML2, ATXN3, MAP4K3, TFDP1, ARHGAP6, CD9, MYD88, VPS26C, TMC5, XKR6, AKIP1, NEU3, HMCES, FAM234B, TRIP12, TTC4, UBE2M, GRAMD2B, CD55, CREB3L1, BZW1, BKGD, KCTD1, COX19, WAC, TBX3, ADGRD1, ANKEF1, MACC1, SUPT20H, CLMB, MRPS16, USP4, NAV2, ZHX3, PEX26, MGAT4A, MACF1, CAMSAP1, MRPL51, CELF1, ITPR2, TRPM6, DNASE1L1, TMED4, RSRC2, CCDC146, LIN9, MBTD1, DENND4A, GASK1B, LRIF1, CCDC28B, YIF1B, ZCCHC14, HNRNPF, CYLD, TRPC4, CPAMD8, TFPI, FUT8, ADD3, MGA, COL4A5, LRRC66, KRAS, UBQLN1, ZCCHC10, GKAP1, ARPC1B, PSD4, MIGA1, SH3RF2, ANGPTL2, GUSB, WDTC1, ALDH1L1, TBC1D8B, PAXIP1, FGFR1, LAYN, PHTF2, BTBD7, FLNA, CHEK2, TBC1D14, NIN, NREP, DPP4, ARSB, SYS1, SYCP2, CRYBG1, ST6GALNAC2, DYNLT2B, SEL1L3, ANKMY1, RABEP2, ZNF292, EGFL6, KHDC1, ENPP1, WDR72, TRMT1, TCEAL8, SSBP4, ZNRF1, DTD1, GPR161, DLGAP5, ATP13A4, GPRC5B, ARMH3, MAP3K8, TAF1, IL15, LIPE, TLCD5, METTL25B, CNTN1, CHD9, SYNE4, TIMM17B, DMKN, NFE2L1, HECW2, TUT7, DIDO1, TP53INP1, AFF2, ACP3, EZH1, CCDC144A, HACL1, SLC39A11, RNF6, MS4A4A, SIGIRR, IRF9, SRPK2, NUDT6, OSER1, FDFT1, ABR, CFAP410, TRIM65, ADK, EPB41L2, RPS10-NUDT3, ZNF513, VPS53, WTAP, SLC27A6, BEND6, OCRL, BAIAP2, COX5A, NKAIN3, DIXDC1, MFSD12, GNLY, ADAMTS9, PROSER2, PIAS2, THRA, DMD, AGR3, DOP1A, ANKRD44, RNF141, ZDHHC15, FANCD2, ISY1, CCDC122, PAPOLA, TUFT1, ABITRAM, CDC25B, DKK1, ENSA, IPPK, EPS8L2, AGPAT3, DNAH2, SPIN1, CDK5RAP3, ELOVL1, MON1A, RHEX, SNUPN, SCO1, GET1, AP1S1, RASEF, NCOA4, SEPTIN6, ZNF132, PLEKHG1, VCPKMT, TCEAL1, CCM2, KIAA0930, ZNF66, SECISBP2L, COQ10A, AZIN1, CIB2, LMNA, TGFBRAP1, POLR2L, MID1, CYP51A1, GSE1, RUSC2, GLB1, YAP1, USO1, QDPR, LPIN1, TMEM123, ADNP, SEC31A, RPRD1A, HIF1AN, JPT1, LAMTOR3, ARPIN, PTK2, CCDC74B, ZNF333, THOC3, THOC5, CENPN, ADCYAP1R1, MFAP3L, VAC14, METTL21A, TNFSF14, EDN3, SLK, TM2D3, RUFY1, COG4, HPSE, SLC35B4, ZNF428, GALNT10, CNTN4, SHMT2, DPH3, ANAPC16, LCMT1, ZIK1, TJP1, GRHL1, ATP8B4, ETFA, RUNX3, TGIF1, PXDN, IFT172, DNAH1, RXFP1, ARID5B, STK17A, EMILIN2, RUFY3, ZNF182, CIAO2A, KIF23, ACTR3B, RBM4B, PPP2R2C, LTBP1, SIPA1L3, SLC39A10, AAK1, RTF2, HYAL1, GGA3, TPR, TYW3, SYK, ADAMTS13, KLK11, MTHFR, DUSP22, PKNOX1, ADGRB2, LIMK2, GSTM2, RAPGEF5, TMEM127, CALR, MRAS, MFSD11, MORF4L1, RNF114, RACGAP1, DYRK3, CNOT12, CARS1, EFHC2, ZNF844, BCLAF1, SUMO2, PYCR1, CYTH1, GPR171, CDK11A, RHOBTB1, SORCS1, POLG2, FERMT3, TSPAN12, ZNF514, RHOJ, PRKD3, TULP3, FOLH1, ATE1, BCAP29, EGFL7, USF1, ARAP1, LMNB2, ARFIP1, SUCO, PCM1, LOXL3, STRIP2, BOLA2B, BORCS8, LRRFIP1, PTGER3, PAX2, ITIH5, CAPN15, RGS3, RALBP1, HEPH, ATP23, PJA2, ERVMER34-1, ZNF490, EXD2, CENPV, PFKFB2, COA6, MXD3, ZBTB21, CACNB2, PLEKHG5, SH2D3C, USP43, ARSG, ZNF85, CD46, ACOX1, PARP10, ZP3, KCNH2, RABL3, SPRING1, HMG20A, FAM124A, C9orf85, NRCAM, RABGGTB, FRS2, F8, CASP2, OXLD1, COL5A1, OXR1, ENTR1, ULK2, ZNF565, GEMIN7, MASTL, P3H4, NUDT22, WDR93, ST3GAL4, CYB5A, SLC35A2, TULP4, DOCK1, CYP27A1, IL1R1, TM2D1, ZNF19, RASSF1, GNG4, ZBTB10, VPS13A, ARHGAP5, SLIT3, CSNK1G1, FILIP1, ANO1, ATP8A2, TPM2, SLITRK4, ZSCAN9, BMX, CD79B, ALG9, CHMP7, PBRM1, RCAN1, PABPN1, TBC1D23, SMPD1, YIPF6, SLC44A1, SHFL, BRD3OS, RETREG1, PLD1, ENPP2, CNBP, FAM120C, ATP11B, EZR, CCDC88C, THAP4, TMEM229B, NFE2L2, DHX30, ZNF439, TCP1, CMIP, S100A4, LIG1, PISD, LRP10, ZNF106, CHPF, SENP1, ARHGEF3, RTKN, PDZK1, OCEL1, ANKHD1, CDC73, CFAP70, ANO9, SRC, ZNF660, CACNA1G, TVP23C, UBE2D2, ZNF195, CENPM, CDK4, RDH13, MIB1, ZCWPW1, HAPSTR1, ZDHHC23, RERE, AGPAT5, PRKACB, CACYBP, STUM, RAVER2, CYRIB, WIPF1, KAT6B, CENPS, TAOK2, ACER3, B4GALT4, MED21, SGSM2, LYPLAL1, ARHGAP27, ATRAID, ZNF74, FNDC3B, ODAD1, SIPA1L2, MME, TLR3, TNFSF10, SRSF3, ZNF595, USP19, DNAJC4, CELSR1, ZNF41, AFAP1L2, WIPI1, UBE2K, SLA, GRB2, ZRANB3, ESRRG, CC2D2A, NEU1, DHRS13, NAA16, DEDD2, TTC28, AVL9, CANT1, DNAJB12, VKORC1, ATP9B, POFUT3, ADGRF5, NUSAP1, SKA3, NCAPH, HPN, C12orf57, PRMT1, CTSK, GLG1, VPS13D, KIAA1191, ZNF618, ITGAD, AHCYL1, KIF21B, WNT5A, AGTPBP1, NIPA2, FHL2, SH3YL1, YARS2, CHPT1, TANC2, MDFI, EDNRB, RBSN, ITGB7, PSTK, DOK4, RWDD1, HNRNPUL2, ANKS3, ZNF578, TMEM25, TNRC6B, ABO, PPP1R14A, LIG4, ASRGL1, SLC11A2, ST13, AOPEP, CLN8, PIK3R1, MYO3B, MTUS1, ZNF84, ARHGEF12, UQCR10, GABPA, PIBF1, TUBG2, PNPLA8, BOLA3, FLAD1, SLC44A3, SLC35F2, IGSF22, HYI, PCDH7, MCF2L2, GDPD5, ZNF69, CYP7B1, SNRNP70, ADGRG1, SASH1, CTPS2, PXMP4, CACNA1C, VSIG10, TRPC4AP, PRKG1, CEP89, HEMK2, ASH2L, PRKD1, PALLD, ACADSB, MACROD1, LAMA3, IPO8, GPR108, ING3, MTG1, EEA1, FNBP1L, POLA2, RNF181, PHF23, GPBP1L1, SLCO3A1, FBXO38, SYTL2, GNE, PRXL2A, TMF1, ZNF76, SAFB2, SMTNL2, PER2, CCDC9, PORCN, SPARC, ZFAND5, CAMKK2, SLC45A4, PEG10, SS18, EXOC3, NQO1, JHY, IQCB1, PLEKHA1, TBCEL, TUT1, ZNF449, ZNF585A, MTURN, LCP1, STXBP5, FBXO43, HUWE1, GLIS3, PCED1A, PCLAF, ZNF845, ALKAL2, C1QTNF7, CDV3, USP11, UBA1, CLBA1, C1QTNF2, GLS, FGF9, FCGBP, ANXA9, TMEM219, ATMIN, IL11RA, PAK1, ITGA6, USP48, TRAK1, NHSL3, TBXAS1, MGLL, GPRASP3, PARD3B, FGL1, CTDSPL, HMOX2, EOLA1, WDR86, SMARCA2, ZNF334, NAA60, PLPP5, RXRG, PON2, ITGB3BP, CCDC66, MTRR, SDCBP2, CPSF6, NMRAL1, DNAJA2, UBXN7, CAMK4, DIO2, ADAMTS12, ISG20, ZNF43, HAP1, DUOX2, GTF2I, UNG, ZNF207, TNC, ANAPC4, KCNE3, TIRAP, RBCK1, TMEM51, TP53, VSIR, MPZL2, CLCN6, RBKS, ARPP19, ELAC1, SALL1, ANTXR2, MAPKAP1, PPFIBP2, BDH2, DTL, ANKRD11, TAP2, ERICH3, ANGEL1, ALS2CL, RTN2, DDX52, ROM1, ZNF501, TIMM8A, RAI14, CDKN2C, TIMM23B, EIF4E3, PHF7, INPP5F, HNRNPR, LRRFIP2, SLC39A9, SSPN, HMGB1, CKLF, HOMER3, CUL4B, CRYM, TBC1D30, P4HA1, PLA2G12A, PRKX, DEDD, ENTPD5, RAB11FIP1, PCMT1, CNTRL, MAGI3, RBM4, MCOLN3, AFTPH, NSUN7, NTNG2, SERF1B, RARG, SRSF6, ZBTB43, WNT2B, FBXO31, C6orf141, EPB41L5, HDAC10, UBE2D3, ICOSLG, UPF3B, DROSHA, ABCB6, TXNL4A, CHMP2A, ATF7, FAM151B, HOXA10, CCDC57, MRPL33, RBM43, CD151, STAG3, ELF2, GAL3ST4, KLHDC10, RGN, WLS, MBD5, PAWR, DLGAP1, ICA1L, OPN3, SCRN2, AP1G1, FAM229A, PELO, AXIN1, SUPT5H, MSLN, WDR89, FCHSD2, TEF, PHKB, MRE11, RBMS1, LRRTM1, ARHGEF19, MPHOSPH6, TSC22D3, MST1R, HDAC4, CLN5, WFIKKN1, DCTN5, FANCA, WASF1, POGK, GRB7, PHYHD1, PIGO, PIGF, E2F8, SPTLC3, KCNIP3, CSTF1, LDHA, UBXN6, ISLR, ZMYND12, CACNB3, GRB14, NGLY1, NEIL2, NAA35, CPS1, KDM2B, ZNF841, CCDC88B, CFAP36, ZNF667, MYO10, ERCC1, CENPP, PRPS2, TMEM135, TP53I3, SKIL, KAT2A, GPM6B, TMEM196, NAAA, COX16, MBD1, CHRD, MIA2, SENP8, GLI3, TAFA5, KLF7, EYA2, ABCG2, PDGFA, SNRPN, SNX29, TPK1, NAALADL2, SGMS2, OGFOD2, ROMO1, ADAMTS14, DEGS2, MAPK6, LYSET, DAPK1, RIPK2, CBL, CELF2, RHOQ, PCBD2, IFNGR1, BCL2, SLC35F5, SEMA4B, ACOT13, CYB5R5, FRY, SF3B1, LIMS1, RPS24, NCK1, RAB17, CBLN1, OSBPL9, KAT14, NFKBIZ, ADAM12, C5AR2, GAS2, CHST15, CD36, PRR15, SPTAN1, UTRN, VAV1, GLT8D2, BCL2L13, IGSF8, DEPDC1, PPP2R5E, WDR77, CD200R1, DYSF, SPRED1, ZXDC, CREBBP, HAPLN3, IFIH1, FAM162A, GDA, P4HA2, PLCD1, RARA, ZNF185, SLTM, HIC1, BTN3A2, MRPS14, PCYT1B, KLRC1, CGGBP1, NPHP3, MED24, FCGR3B, CYP4V2, CDC40, CDK10, CAMTA1, STX10, ARHGEF2, STRN3, CD47, TUBA4A, ARF4, SPSB1, AKAP12, IKZF2, ABCA13, HIP1R, ST3GAL1, SRRD, SPON2, DCAF6, MKNK2, TCFL5, UBE2J2, FOXP1, TMEM102, ANPEP, MID2, NOD1, MTFR1L, WDR53, PFN2, SLC33A1, IL16, RETREG3, BCKDHB, BIVM, TSNAXIP1, CD300A, PRSS22, EMCN, ARFIP2, IMMP1L, RBM26, HRH1, ERAP1, TUNAR, HNRNPH1, S100A16, ANO4, MRPS21, ECE1, RASSF6, ICAM3, IGSF3, ABI3, CPT1B, TCEAL4, ITGA4, DKK3, TMEM62, TLCD1, SRSF10, ZNF829, CXADR, ZNF561, RARB, RMDN3, ROBO2, KDM1A, SRSF7, STXBP1, SH3PXD2A, RHOF, SMARCC2, UNC79, RBMX, SEMA3E, MED29, TMEM141, ADARB1, ERP27, UBE2I, ZNF300, DNMBP, VSIG2, SUGT1, H3C6, ZNF418, DMAC1, C8orf34, YPEL2, SAMD11, RPL13A, PRPF39, EMB, PSD3, DISP1, ERLEC1, IFFO1, DCTPP1, PODXL, CA8, RELCH, LPAR1, EFCAB11, EXOSC1, TMEM234, ARHGEF4, SH3D19, PEMT, ABCC5, EIF2AK3, ZNF282, COMMD5, RBM47, RAB40C, SPIN2A, ERBIN, ARHGEF28, CP, RALGPS2, ROBO1, MYO19, CDC42BPA, REPIN1, ACOT11, NUP58, WNT5B, TBL1X, NT5C3A, CDYL, ANXA2, HAUS3, UBAP2L, FANCC, ZNF33B, BTAF1, TRUB2, STARD8, MAP2, SMARCA1, C2, FAM110C, CDK19, PFKFB3, DUSP28, PAFAH2, HIVEP1, PPP1R1B, RABGEF1, ACKR3, APOLD1, B9D1, CWC15, AP4S1, BNC2, ELP6, ANXA4, DOT1L, ELF3, IDO1, PPRC1, FBXO32, APRT, CYB5B, FBRSL1, MYL6B, DMGDH, PRPF38B, POLD2, LAMC2, YY1, EIF4A1, MSANTD1, PGRMC2, SNIP1, DUSP23, MYOF, CYREN, PCDHGA12, ASNSD1, MYLK, THAP7, CDK2AP2, FGD4, PRKG2, NUMB, PCMTD1, MCTS1, RAD54B, SPATA7, NMNAT3, ATXN7L3, PARN, REPS1, TELO2, MAP4K4, MAPRE2, COL4A6, RINL, MARK3, GABRB3, GRIK1, AGPAT4, PYCR2, ZBTB3, MEST, MSRB1, EIF4B, CARD8, HNMT, APOL2, HIPK3, SLC46A1, CIDEB, RNF7, NDUFA6, CENATAC, PNKD, RFX5, PXN, ELMO2, TBC1D1, CEP170B, DLC1, TTC39A, PRICKLE2, MANEAL, ARNT, MMP19, FAM120B, NCBP2, NOL3, TRNP1, CLIC1, YDJC, CPNE3, INPP4A, USP1, UBAP2, NASP, PLCXD3, TNFSF4, SPC25, AURKB, AGAP2, TM9SF1, RAB34, RHOC, CLASP2, AP1S2, NEO1, SORBS2, RNF167, CCL14, IQSEC1, FSBP, TRPM4, FYRD1, PTPN22, APOL4, PSMB10, PRKRIP1, NCAPD2, SOCS4, C1QTNF6, PYCARD, ACAP1, DERA, CEACAM21, TMEM168, DVL1, RGS22, SNAPC2, ZNF436, ASTN2, DUT, NCAPG, FAM78B, SERPINA5, CYTH2, CES2, NEDD4L, PAPSS2, SDHAF4, SP1, NSFL1C, PCGF5, SNX13, SERPINB8, TSPAN4, RIPOR2, TUT4, CAMKMT, SBNO2, TMEM176A, GULP1, TYMP, ERN1, ARHGAP39, AASS, D2HGDH, DHRS4L2, TPST2, TNFSF13, NMT1, SCARA3, SLC35A4, PLEKHA6, SLC7A8, LIMA1, SNU13, COPS7B, ZNF148, MED4, KCNN1, ORC6, NME6, RPN2, TLN2, DOCK10, SHISA6, GPNMB, CHCHD7, USE1, TPD52L1, PDE4DIP, GALNT9, HMMR, DDOST, CCDC77, CDK13, RBBP5, POP1, ZNF582, CEP72, ARHGAP9, PHF10, KCTD6, KIF1B, BCAT1, ACACB, KANK1, HYAL2, GFPT1, SH3GLB1, ATG16L1, ABLIM1, SORBS3, TBC1D31, PICK1, MYO1C, ERLN, ASAP1, GOLGA4, NAMPT, STX16, ARB2A, RBM17, FAM114A2, ACSL3, FGFR3, FBXO22, STX2, KLRK1, MFGE8, MCM3, ALCAM, AFDN, PSENEN, TMEM87B, CREM, HLA-DMB, RWDD3, DGUOK, EXO1, SLC66A2, PIK3CG, SRRM2, NLRP1, MAP2K6, EXOC7, TPM1, HOXB8, ZNF726, COMT, ADAMTS4, EPHB2, CEP192, ZNF487, POLR2E, ANAPC11, JADE1, SEPHS1, MITF, MMRN2, NOX4, C6orf89, PTBP2, ZNF793, WWP2, RAB11FIP3, ACSM3, DTNB, SIRAL1, DMTN, CDADC1, NPHP1, CERT1, SPINT1, HNRNPDL, FNIP2, YES1, ACAA2, C1QTNF3, PIP5K1C, ZFP41, MMAA, BIRC3, IL15RA, PLEKHG3, RNF13, HDAC6, TFAP4, DCAF5, ZNF26, PTPN3, ITPRID2, ZNF497, CD68, TOR1AIP2, SART3, CLSPN, NIBAN2, CCDC174, BCAS1, HSPA4, GPD2, DACT1, MIS12, ANKRD35, PTCD2, MUC16, KBTBD12, TPM3, IRF7, FASTKD4, DUOX1, RBMS3, HS6ST3, GTF2H5, LDB1, FAM174B, CYFIP2, CEP44, EXPH5, AK2, STIM1, EIF2B5, NOTCH4, BMPR1B, COL6A3, SVIL, SPIRE1, MTG2, TMEM87A, ADCY7, ZNF200, ZNF177, SLC25A19, RPRD1B, LMO7, WDR18, ZMIZ1, PKD1, IRF5, OFD1, ILRUN, CKAP2, LSP1, KMT5B, GPR160, MED26, TCEAL7, GLRX3, TMEM79, PCCA, CREBRF, PPAN, HOMER1, ZNF771, FBXO5, FBLN1, RIN2, BOD1, MVP, SS18L1, NUP62, S100A13, SHROOM4, C2orf68, KXD1, TMEM45A, SC5D, ZNF746, STX18, DOK1, FOXRED2, MEX3A, ATP5F1E, HHIPL1, STX3, AK1, MED13L, MLLT1, POSTN, PPP2R1B, ITGB2, OSBPL3, NUF2, GPRC5C, ACTR3C, CRISPLD1, ORAI3, PEX1, CCDC7, EIF4A2, PCDHGA8, CRYAB, SRSF2, H3-7, RFT1, EIF2S1, MMP16, BUB1, ZNF516, NARS2, DUSP2, ECM2, ZNF736, STYK1, TCAIM, TEX9, ANKRD13C, SLC60A1, RBPMS, MASP1, CLCN3, DNM1L, GPX3, UEVLD, RUSF1, ATPAF1, GLT1D1, SMPDL3A, NDC1, ZMYM3, TRMT5, TIMM8B, ZNF433, FAM110A, PIK3IP1, SLAMF6, ANK2, TEK, MECOM, PI4KB, BICRAL, PPP1R35, SHANK1, DSP, CCDC50, SMARCD1, OSBPL6, LIMK1, SPATA24, TRMT13, NPAS3, RNF41, PAXX, EPS15, HIVEP2, SCFD1, LRRC45, KRTCAP3, SPRYD3, AKAP13, RPRD2, ZNF236, MTMR4, LMBR1, MXRA7, IRAK4, ZNF691, RADX, COL12A1, GOLM1, FAM107B, PLCB1, CTNND1, NISCH, SLC39A4, ADAM33, DYNC2LI1, HOMER2, LRRC8D, LRRC3B, LAMC1, GNAS, ANKRD10, ALDOA, C7orf57, CD44, SIPA1L1, MEGF6, DUS4L-BCAP29, NUBP2, FKBP2, CIC, RCC1, ABLIM2, SGCE, MAT2B, N4BP2L2, FCGRT, MCF2L, PRR11, FLNB, RILP, ARMCX6, GOLGB1, GTF2IRD2, QTRT1, CLPB, ZDHHC2, GAN, ASPHD1, LRRC42, CRACD, MFAP5, MAGI2, STK11, SEMA3B, PHF12, AKR1A1, WDR45, CREB3L4, SRP68, SHTN1, COQ8B, ZNF772, TTC39C, SHLD1, ATP5PF, BABAM2, NKAPD1, RNPS1, ING1, FAIM, HMGCR, CDYL2, FARS2, ZDHHC5, RASGRP3, CUTA, TEKT1, IL20RA, MPDU1, STARD5, ADPRHL1, ALDH3A2, ETV5, RPUSD3, UQCC5, ORMDL2, CADM4, EPDR1, PUS1, SNX14, GNA12, FAT1, MCC, ZBTB49, ATRNL1, SEPTIN4, PPARG, PSAP, KLHL18, FAM177A1, SBSPON, VEGFA, SCNN1A, BST1, ENPP5, TRIM3, UNC45A, FXR1, ECD, FGF13, CD59, MTFR1, FBXW4, RPAP2, CDC42EP3, METTL2A, RHNO1, RTL5, TMEM33, FAN1, ARL15, ATP5MC3, EDRF1, CIAPIN1, BROX, THBS2, ZC3HAV1, CALU, TRMU, SPAG9, GPAT4, ASPH, PDZD2, CIT, COLGALT1, GMPR2, TAF5L, NKG7, TTLL11, RINT1, MGST3, PDLIM2, CHKB, TWNK, BCAR3, TMEM161B, ZNF208, ETV1, ACAD10, MSTO1, ABRAXAS1, SOCS1, HOXB7, SMAD2, OLFM1, SYNE1, CAMK2G, ALDH7A1, IPO5, ZNF251, EVL, CNPY2, TMCC1, PRDM2, BTBD3, ZNF737, BRD10, SLFN12, SDK1, LRBA, AIMP1, VAPB, APPBP2, GRAMD1C, PPM1A, WFDC1, NXPH3, NHERF2, RECQL5, ARSD, LAMP2, SKA1, PTPN18, RTN4, SLC2A8, TRO, ZBTB38, MTCL2, FLT3LG, DPY19L3
Column: mmc4.xlsx-Sheet1-Unnamed_35

Paper: PMC12359188 (part 3 of 6)
